Gene lists read by software from the paper's tables and supplementary files (Rummagene). Names were converted to human gene symbols, whatever the organism studied; row order is not kept.

Genes (21): PFKM, HMGCS1, PCYT2, PHF23, DHCR7, FGD2, SERPINC1, MDN1, MVD, H1-0, KIDINS220, SNX27, FDPS, LSS, ART4, EIF4A2, ACAT2, PPARD, MVK, DVL2, DOCK7
Column: pr0c00070_si_004.xlsx-Sheet1-Unnamed_2
Caption: pr0c00070_si_004.xlsx

Genes (14): BAG2, HPRT1, CPVL, EPHX1, S100A11, S100A13, GINS3, HSPE1, PSMC3IP, ANXA11, ANXA5, AHNAK, TXNDC17, ASS1
Column: pr0c00070_si_004.xlsx-Sheet1-Unnamed_9
Caption: pr0c00070_si_004.xlsx

Genes (187): SCRN1, RAB3A, AKAP9, INA, RALB, TUBB3, ZNF428, PYGB, NAPB, ATP6V0A1, PRKAR2A, RABGAP1, MAP1A, ACAA1, ASRGL1, ELAVL2, HSDL1, OXCT1, DCX, ERLEC1, TMSB4X, CRMP1, PRXL2A, ARSB, CUL5, BHMT, FSCN1, CLCN3, GUK1, EPB41, DGUOK, TSC22D3, RAP1GDS1, PHPT1, CHCHD6, HPCAL1, ATP6V1B2, PPP1R2, ELAVL3, GGH, YWHAG, AK1, ARSA, HP1BP3, ATP2B1, PPP3CB, GDI1, GABARAPL2, ECHS1, ROCK2, FMR1, TUBB4B, PPP1R9B, CTSB, STK4, SACS, PDPK1, CLTB, FLNC, SPTBN2, ATP6V1H, PSMF1, PIP4K2A, RBP1, MAP2, MYO5A, HOMER3, PRPH, PAK2, STX7, CAMK2D, GLOD4, WASF1, GNS, CPE, INPP5F, CNRIP1, UGGT1, GAMT, PTPN1, CORO1A, PALM, ACYP1, TRIM36, CAP2, PDXP, ERC1, GAA, SNCG, EDIL3, PIP4K2B, CIRBP, GDAP1, RBX1, TSC22D1, EPM2AIP1, MAP1B, CAT, EEF1A2, ATP1A3, VIM, GNB2, NAPG, AGAP3, COTL1, AKR7A2, VGF, SESTD1, KLC1, ANXA4, MAPRE3, HINT1, NCAM1, SEC22B, DYNLL2, NEFL, GAP43, DBNL, AGPAT1, WDR73, TSPAN3, STXBP1, RUFY3, CD59, MTCH2, RPRD1B, NEFM, RAB6B, CRYZL1, STX12, SFXN1, PTMS, ACADM, APLP2, TAGLN3, CUTA, CEP170, IMPA1, NOVA1, TUBB4A, RP2, KIF21A, BRSK2, MACROH2A1, DPYSL5, PRKAR2B, CCDC50, OPTN, GFRA1, GPHN, ATP6V1A, GLUL, TOLLIP, MECP2, USP47, NNT, MFN2, PGLS, TBC1D24, IDH2, MYO18A, STMN1, PRDX2, DDAH2, CRIP2, CFL2, TUBB2A, NECAP1, CADPS, DUSP3, NAGK, PIN1, MACROH2A2, NSF, NAPA, QDPR, NES, PFN2, BCR, GLUD1, LIN7A, KIF5C, ATP6V0D1, DPYSL2, GNAO1, GNAQ, TMOD2
Column: pr0c00070_si_005.xlsx-human-Unnamed_2
Caption: pr0c00070_si_005.xlsx

Paper: PMC7281779
